Source: Rummagene, which extracts columns of genes from supplementary tables. Genes are given as human symbols even where the study used another organism, and not in the table's order.

Genes (20): CEP70, GDF5, CDKN1A, WNT3, PLN, BTN3A2, LCORL, HMGA1, MYBPC3, LSP1, TTN, MAPT, CASQ2, APOLD1, SH2B3, FTO, BAG3, HMGA2, TRIM13, HIVEP3
Column: ztae060.nxml-Table_1-Candidate_gene; ztae060_supplementary_data.docx-2-Candidate_Gene

Paper: PMC11417484
